Paper: PMC11345408
Source: Rummagene, which extracts columns of genes from supplementary tables. Genes are given as human symbols even where the study used another organism, and not in the table's order.

Column: main.nxml-Table_1-Target
Genes (8): CD19, CD276, CD70, CLDN18, EGFR, KLRK1, MUC1, PSCA
